Paper: PMC9998874
Gene lists read by software from the paper's tables and supplementary files (Rummagene). Names were converted to human gene symbols, whatever the organism studied; row order is not kept.

Column: 41467_2023_37013_MOESM8_ESM.xlsx-S_Fig8-S_Fig_8C
Genes (24): CD40 CECR2 CENPM CENPT DDX24 EGR2 ERCC8 FOS FOXP1 HNRNPH3 JUN L3MBTL2 MYH1 POLB PRKD2 RFC5 TDP1 UBXN8 WDR11 WDR59 WRNIP1 XAB2 ZBTB17 ZNF576

Column: 41467_2023_37013_MOESM5_ESM.xlsx-up-Gene_id
Caption: Because HP**1**  Supplementary Data 1
Genes (979): ABCF1 ABCG2 ABHD11 ABRACL ABT1 ACO2 ACOT7 ACOXL ACTB ACTG1 ACTN1 ACY3 ADA ADGRA3 ADISSP ADRB2 ADRM1 ADSL AGMAT AGTRAP AHSA1 AIFM2 AIMP2 AKAP8 AKT1S1 ALDH1B1 ALDOA ALG1 ALG14 ALG3 ALYREF AMIGO3 AMPH ANAPC15 ANKRD39 APBA2 APEX1 APLN APRT AQP3 ARAF ARHGAP11A ARHGAP6 ARHGDIA ARHGDIB ARID5A ARL4A ARL6IP1 ARMC5 ARMC6 ARPC1B ARRDC4 ARSB ASXL3 ATAD3A ATAD3B ATF5 ATP5F1D ATP5F1E ATP5MC1 ATP5MC3 ATP5ME ATP5MF ATP5MJ ATP5MK ATP5PF ATP6V1F ATXN7L2 AURKA AURKAIP1 AURKB AUTS2 AVEN AVPR2 B9D2 BAG1 BANF1 BCL2L1 BEST3 BHLHE22 BIRC5 BLVRA BNIP1 BOLA2 BOLA2B BOLA3 BOP1 BRD9 BRIX1 BRMS1 BUB1 BUB1B BUD23 BYSL C11orf98 C12orf43 C19orf53 C1QBP C1orf54 C3AR1 C6orf136 C8orf33 CALM2 CARD9 CBLN2 CBR3 CBX3 CCDC107 CCDC12 CCDC124 CCDC167 CCDC61 CCDC86 CCL4 CCNA2 CCNB1 CCNB2 CCND2 CCNF CCR1 CCT2 CCT3 CCT4 CCT5 CCT7 CD200R1 CD320 CD52 CDC123 CDC20 CDCA2 CDCA3 CDCA8 CDKN3 CENPA CENPF CENPW CEP15 CFAP298 CFL1 CGN CHCHD10 CHCHD4 CHCHD6 CHID1 CHMP4B CHMP6 CHN1 CISD3 CKS2 CLN3 CLUH COA4 COA6 COMMD9 COPRS COPS9 COQ3 CORO1A COTL1 COX17 COX5B COX6B1 COX7B COX7C COXFA4 CRYBB1 CSE1L CSK CSPG5 CSTB CTPS1 CTRL CTU2 CX3CR1 CXCL10 CXCL12 CXCL13 CXCR3 CXCR4 CYC1 CYP26A1 CYP2C8 CYRIB DCAF4 DCTN3 DCTPP1 DDIT4L DDN DDX10 DDX28 DDX39A DDX51 DDX54 DECR2 DEPP1 DHCR24 DHCR7 DHODH DHRSX DHX30 DHX37 DHX9 DIPK1B DLGAP5 DNAAF5 DNAJC17 DNAJC2 DNLZ DNPEP DNPH1 DNTTIP2 DOHH DOLK DPCD DPH2 DPP3 DUS3L DUSP1 DUSP2 DUSP23 DYNLL1 E2F8 EBNA1BP2 EBPL ECSIT EEF1AKMT4 EEF1E1 EEF2KMT EFTUD2 EGR1 EIF2B3 EIF3B EIF3I EIF4A1 EIF5A EIF6 ELAC2 ELOB ELOF1 ELOVL1 EMC10 ENC1 ENDOG ENO1 EPOP EPS15L1 ERH ERMN ESRRA ETS1 EXOSC10 EXOSC4 F2RL3 FABP5 FAH FAIM FAM162A FAM174C FAM216A FARSA FASN FASTKD4 FBL FBXL12 FDFT1 FDX2 FDXACB1 FERMT1 FIS1 FJX1 FKBP4 FOS FOXM1 FPGS FRMD1 FRMD3 FTL FTSJ3 FUNDC2 GABPB1 GADD45B GADD45GIP1 GALNT18 GAPDH GAR1 GARIN2 GBE1 GBP1 GCSH GDAP1 GEMIN4 GEMIN5 GET3 GFM1 GJA1 GLRX5 GLYCTK GNL2 GNL3 GNPDA1 GPATCH3 GPATCH4 GPI GPS1 GPX1 GRAP GRHL3 GRWD1 GSS GSTO1 GSTP1 GTF3C2 GTF3C6 GTPBP4 GTPBP6 GTPBP8 GTSE1 H1-2 H2AX HAUS7 HCFC1 HDGF HDHD5 HEATR3 HEMGN HES1 HES6 HGH1 HMBS HMGA1 HMGB3 HMGN2 HMMR HMOX1 HNRNPA1L2 HNRNPA1L3 HNRNPA2B1 HNRNPAB HNRNPD HNRNPDL HNRNPL HNRNPR HPCAL4 HPDL HPRT1 HRAS HS6ST1 HSD11B2 HSD17B10 HSP90AA1 HSP90AB1 HSPA1B HSPA8 HSPB1 HSPBP1 HSPE1 HSPH1 HYAL2 ICOSLG ID1 ID2 ID3 IDH3B IDI1 IER5L IFI30 IFI44 IFRD2 IGFBP3 ILF2 IMP4 IMPDH2 INAFM2 INO80B INO80C IPO4 ISOC2 ITPA JAM3 JCHAIN JMJD4 JPT1 JUNB KAT2A KAT5 KCNH4 KIF18B KIF20A KIF23 KIFC3 KLF16 KNSTRN KPNA2 KPNA3 KPTN KRT10 KRT15 LAGE3 LARS2 LDHA LDLR LDLRAD3 LENG1 LEO1 LGI2 LHFPL2 LIME1 LOC102723996 LOC102724159 LOC102724428 LOC112694756 LPCAT1 LPXN LRFN1 LRFN4 LRP8 LRRC14B LRWD1 LSM2 LSM7 LTV1 LYAR LYRM4 MAD1L1 MAGI2 MAL MAP2K7 MAZ MBD3 MCM5 MCRIP2 MCRS1 MDH2 MECR MED11 MED26 MED27 MEMO1 MEPCE MESP1 METAP1D METRNL METTL1 METTL25 MFNG MFSD2A MGLL MGST2 MICAL2 MICOS10 MICOS13 MIDN MIF MIX23 MLF2 MLKL MPDU1 MPHOSPH10 MPHOSPH6 MREG MRM3 MRPL11 MRPL12 MRPL14 MRPL15 MRPL20 MRPL23 MRPL27 MRPL36 MRPL38 MRPL4 MRPL47 MRPL51 MRPL52 MRPL53 MRPL54 MRPL58 MRPL9 MRPS12 MRPS15 MRPS18C MRPS2 MRPS23 MRPS24 MRPS26 MRPS6 MRPS7 MRPS9 MRTO4 MSRA MT1X MTA2 MTCH2 MTCL1 MTFR2 MTX1 MX1 MYBBP1A MYLK2 MYO7A NAA10 NAA38 NAGPA NCAPH NCLN NDUFA1 NDUFA12 NDUFA13 NDUFA2 NDUFA3 NDUFA6 NDUFA8 NDUFAB1 NDUFAF8 NDUFB1 NDUFB10 NDUFB11 NDUFB2 NDUFB3 NDUFB4 NDUFB7 NDUFB9 NDUFC2-KCTD14 NDUFS3 NDUFS5 NDUFS6 NDUFS8 NDUFV2 NEDD8 NEK2 NELFE NEURL1 NFKBID NGDN NHEJ1 NHP2 NICOL1 NIP7 NKD2 NMB NME1 NME1-NME2 NME2 NOC2L NOC4L NOL11 NOL6 NOP14 NOP16 NOP2 NOP56 NOP58 NOSIP NOTCH2NLB NPM3 NR2C2AP NRROS NSDHL NSFL1C NSUN5 NTMT1 NUBP1 NUBPL NUCLEOLIN NUDC NUDT15 NUDT8 NUF2 NUFIP1 NUP205 NUP35 NUP93 NUTF2 ODC1 OGFOD3 OTUB1 PA2G4 PAFAH1B3 PAK1IP1 PAK4 PARPBP PBK PCBD1 PCBP1 PCDHGC3 PCP4 PDCD1 PDCD11 PDCD2L PDCD5 PDCL3 PDHB PDRG1 PDSS1 PEMT PEPD PES1 PET100 PET117 PFAS PFDN6 PFKM PFN1 PGAM5 PHB1 PIF1 PIGW PIK3AP1 PIM1 PIM3 PIN1 PIN4 PINX1 PISD PITPNC1 PITPNM2 PITX1 PKM PLD6 PLK1 PLK2 PMF1 PNO1 PNP PNPT1 PODXL2 POLE4 POLR1C POLR1G POLR2C POLR2F POLR2I POLR2K POLR2L POLR3G POLR3H POLR3K POP7 PPAN PPAN-P2RY11 PPIF PPIH PPIL1 PPP1R14B PPP2R1A PPP2R1B PPRC1 PQBP1 PRDX1 PRELID1 PRKAR1B PRMT1 PRMT5 PRMT6 PRPF31 PRR33 PSMA3 PSMA7 PSMB1 PSMB2 PSMB3 PSMB5 PSMB6 PSMC1 PSMC3 PSMC4 PSMC5 PSMD1 PSMD11 PSMD13 PSMD14 PSMD2 PSMD3 PSMD4 PSMD8 PSME2 PSPC1 PSRC1 PTBP2 PTGER4 PTGES2 PTMA PTMS PTPA PTPN7 PTRH1 PTRHD1 PTS PTTG1 PUF60 PUM3 PUS1 PVALB PWP1 PWP2 PYCR3 PYGL QDPR RAB36 RAB5IF RABEP2 RABEPK RACGAP1 RAN RANBP1 RANGAP1 RANGRF RASD1 RASSF2 RASSF4 RBM19 RBM28 RBM3 RBX1 RCC1L RELT REPIN1 RGCC RGL1 RGS1 RGS2 RHOB RIOK1 RND1 RND3 RNF126 RNF25 RNF26 RNH1 ROMO1 RPL22L1 RPL26L1 RPL27 RPP21 RPP40 RPS29 RPS6KA4 RPUSD1 RPUSD4 RRP1 RRP12 RRP15 RRP7A RRP9 RRS1 RTCB RTEL1 RTN4IP1 RUMY1 RUMY2 RUMY3 RUMY4 RUSC2 RUVBL1 RUVBL2 S100A11 SACK1D SAMD11 SAP30 SAPCD2 SARS2 SART1 SASH3 SCARB1 SCFD2 SCNN1G SCO2 SDC1 SDC2 SDHB SECTM1 SELENOW SEM1 SEMA6D SERHL2 SERTAD1 SETMAR SF3B3 SF3B4 SGF29 SGK1 SGO2 SH3BP5 SH3TC1 SHISA3 SHLD3 SHPK SIK1 SLC12A7 SLC19A1 SLC25A13 SLC25A33 SLC25A39 SLC25A5 SLC27A4 SLC38A5 SLC39A4 SLC43A2 SLC4A11 SLC5A6 SLC6A6 SLIRP SLX9 SMARCB1 SMTN SMYD2 SMYD5 SNAPC5 SNCAIP SNRNP25 SNRNP35 SNRPA SNRPB SNRPB2 SNRPC SNRPD1 SNRPD2 SNRPE SNRPF SNRPG SOD1 SPAG5 SPAG7 SPATA13 SPC25 SPNS2 SPOUT1 SPR SQLE SRM SRRT SRSF2 SRSF3 SRSF7 SSBP1 SSNA1 ST6GALNAC4 STAP2 STEAP3 STIP1 STK11IP STON2 SUMO3 SURF2 SVBP SWSAP1 SYCP3 SYNPO2L TAF6L TAGLN2 TANGO6 TBCB TBL3 TCOF1 TCP1 TEN1 TEX14 TFB2M TFRC THOC6 THOP1 TIMM10 TIMM13 TIMM22 TIMM23 TIMM50 TIMM8B TKT TLNRD1 TMC5 TMED1 TMEM102 TMEM126A TMEM132E TMEM160 TMEM200A TMEM201 TMEM255B TMPRSS2 TMSB10 TNFRSF13B TNFRSF1A TNFRSF1B TNFRSF8 TOE1 TOMM22 TOMM40 TOMM5 TOMM6 TPI1 TPST1 TPST2 TPX2 TRAF4 TRAP1 TRAPPC2L TRIM28 TRIM47 TRIP13 TRMT1 TRMT10C TRMT61A TRMU TROAP TRPV3 TRUB2 TSLIG3B TSPAN18 TSR1 TSR3 TTC27 TTC5 TTK TTLL12 TUBA1B TUBA1C TUBA4A TUBB TUBB2A TUBB4B TUFM TUSC2 TWNK TXN TXNDC17 TYRO3 U2AF2 UBAP2L UBE2C UBE2J2 UBE2S UBIAD1 UBL5 UQCC4 UQCC5 UQCR10 UQCR11 UQCRC1 UQCRFS1 USE1 USP5 UTP11 UTP14A UTP15 UTP20 UTP4 VARS1 VDAC3 VIL1 WARS2 WDR4 WDR46 WDR62 WDR74 WDR77 WNK2 WNT5A WNT5B XXYLT1 YARS2 YBX1 YJU2 YRDC ZC3HC1 ZNF165 ZNF296 ZNF35 ZNF414 ZNF511 ZNF511-PRAP1 ZNF593 ZNF628 ZNF653 ZNF784 ZNHIT2 ZNRD2 ZPR1 ZSCAN5A

Column: 41467_2023_37013_MOESM5_ESM.xlsx-up-Gene_name
Caption: Because HP**1**  Supplementary Data 1
Genes (985): ABCF1 ABCG2 ABHD11 ABRACL ABT1 ACO2 ACOT7 ACOXL ACTB ACTG1 ACTL10 ACTN1 ACY3 ADA ADGRA3 ADISSP ADRB2 ADRM1 ADSL AGMAT AGTRAP AHSA1 AIFM2 AIMP2 AKAP8 AKT1S1 ALDH1B1 ALDOA ALG1 ALG14 ALG3 ALYREF AMIGO3 AMPH ANAPC15 ANKRD39 APBA2 APEX1 APLN APRT AQP3 ARAF ARHGAP11A ARHGAP6 ARHGDIA ARHGDIB ARID5A ARL4A ARL6IP1 ARMC5 ARMC6 ARPC1B ARRDC4 ARSB ASXL3 ATAD3A ATAD3B ATF5 ATP5F1D ATP5F1E ATP5MC1 ATP5MC3 ATP5ME ATP5MF ATP5MJ ATP5MK ATP5PF ATP6V1F ATXN7L2 AURKA AURKAIP1 AURKB AUTS2 AVEN AVPR2 B9D2 BAG1 BANF1 BCL2L1 BEST3 BHLHE22 BIRC5 BLVRA BNIP1 BOLA2 BOLA2B BOLA3 BOP1 BRD9 BRIX1 BRMS1 BUB1 BUB1B BUD23 BYSL C11orf98 C12orf43 C19orf53 C1QBP C1orf54 C3AR1 C6orf136 C8orf33 CALM2 CARD9 CBLN2 CBR3 CBX3 CCDC107 CCDC12 CCDC124 CCDC167 CCDC61 CCDC86 CCL4 CCNA2 CCNB1 CCNB2 CCND2 CCNF CCR1 CCT2 CCT3 CCT4 CCT5 CCT7 CD200R1 CD320 CD52 CDC123 CDC20 CDCA2 CDCA3 CDCA8 CDKN3 CENPA CENPF CENPW CEP15 CFAP298 CFL1 CGN CHCHD10 CHCHD4 CHCHD6 CHID1 CHMP4B CHMP6 CHN1 CISD3 CKS2 CLN3 CLUH COA4 COA6 COMMD9 COPRS COPS9 COQ3 CORO1A COTL1 COX17 COX5B COX6B1 COX7B COX7C COXFA4 CRYBB1 CSE1L CSK CSPG5 CSTB CTPS1 CTRL CTU2 CX3CR1 CXCL10 CXCL12 CXCL13 CXCR3 CXCR4 CYC1 CYP26A1 CYP2C8 CYRIB DCAF4 DCTN3 DCTPP1 DDIT4L DDN DDX10 DDX28 DDX39A DDX51 DDX54 DECR2 DEPP1 DHCR24 DHCR7 DHODH DHRSX DHX30 DHX37 DHX9 DIPK1B DLGAP5 DNAAF5 DNAJC17 DNAJC2 DNLZ DNPEP DNPH1 DNTTIP2 DOHH DOLK DPCD DPH2 DPP3 DUS3L DUSP1 DUSP2 DUSP23 DYNLL1 E2F8 EBNA1BP2 EBPL ECSIT EEF1AKMT4 EEF1E1 EEF2KMT EFTUD2 EGR1 EIF2B3 EIF3B EIF3I EIF4A1 EIF5A EIF6 ELAC2 ELOB ELOF1 ELOVL1 EMC10 ENC1 ENDOG ENO1 EPOP EPS15L1 ERH ERMN ESRRA ETS1 EXOSC10 EXOSC4 F2RL3 FABP5 FAH FAIM FAM162A FAM174C FAM216A FARSA FASN FASTKD4 FBL FBXL12 FDFT1 FDX2 FDXACB1 FERMT1 FIS1 FJX1 FKBP4 FOS FOXM1 FPGS FRMD1 FRMD3 FTL FTSJ3 FUNDC2 GABPB1 GADD45B GADD45GIP1 GALNT13 GALNT18 GAPDH GAR1 GARIN2 GBE1 GBP1 GCSH GDAP1 GEMIN4 GEMIN5 GET3 GFM1 GJA1 GLRX5 GLYCTK GNL2 GNL3 GNPDA1 GPATCH3 GPATCH4 GPI GPS1 GPX1 GRAP GRHL3 GRWD1 GSS GSTO1 GSTP1 GTF3C2 GTF3C6 GTPBP4 GTPBP6 GTPBP8 GTSE1 H1-2 H2AC19 H2AX HAUS7 HCFC1 HDGF HDHD5 HEATR3 HEMGN HES1 HES6 HGH1 HMBS HMGA1 HMGB3 HMGN2 HMMR HMOX1 HNRNPA1L2 HNRNPA1L3 HNRNPA2B1 HNRNPAB HNRNPD HNRNPDL HNRNPL HNRNPR HPCAL4 HPDL HPRT1 HRAS HS6ST1 HSD11B2 HSD17B10 HSP90AA1 HSP90AB1 HSPA1B HSPA8 HSPB1 HSPBP1 HSPE1 HSPH1 HYAL2 ICOSLG ID1 ID2 ID3 IDH3B IDI1 IER5L IFI30 IFI44 IFRD2 IGFBP3 ILF2 IMP4 IMPDH2 INAFM2 INO80B INO80C IPO4 ISOC2 ITPA JAM3 JCHAIN JMJD4 JPT1 JUNB KAT2A KAT5 KCNH4 KIF18B KIF20A KIF23 KIFC3 KLF16 KNSTRN KPNA2 KPNA3 KPTN KRT10 KRT15 LAGE3 LARS2 LDHA LDLR LDLRAD3 LENG1 LEO1 LGI2 LHFPL2 LIME1 LPCAT1 LPXN LRFN1 LRFN4 LRP8 LRRC14B LRWD1 LSM2 LSM7 LTV1 LYAR LYRM4 MAD1L1 MAGI2 MAL MAP2K7 MAZ MBD3 MCM5 MCRIP2 MCRS1 MDH2 MECR MED11 MED26 MED27 MEMO1 MEPCE MESP1 METAP1D METRNL METTL1 METTL25 MFNG MFSD2A MGLL MGST2 MICAL2 MICOS10 MICOS10-NBL1 MICOS13 MIDN MIF MIX23 MLF2 MLKL MPDU1 MPHOSPH10 MPHOSPH6 MREG MRM3 MRPL11 MRPL12 MRPL14 MRPL15 MRPL20 MRPL23 MRPL27 MRPL36 MRPL38 MRPL4 MRPL47 MRPL51 MRPL52 MRPL53 MRPL54 MRPL58 MRPL9 MRPS12 MRPS15 MRPS18C MRPS2 MRPS23 MRPS24 MRPS26 MRPS6 MRPS7 MRPS9 MRTO4 MSRA MT-ATP6 MT-ATP8 MT-CO2 MT-CO3 MT-CYB MT-ND2 MT-ND3 MT-ND4 MT-ND4L MT-ND5 MT-ND6 MT1X MTA2 MTCH2 MTCL1 MTFR2 MTX1 MX1 MYBBP1A MYLK2 MYO7A NAA10 NAA38 NAGPA NCAPH NCLN NDUFA1 NDUFA12 NDUFA13 NDUFA2 NDUFA3 NDUFA6 NDUFA8 NDUFAB1 NDUFAF8 NDUFB1 NDUFB10 NDUFB11 NDUFB2 NDUFB3 NDUFB4 NDUFB7 NDUFB9 NDUFC2-KCTD14 NDUFS3 NDUFS5 NDUFS6 NDUFS8 NDUFV2 NEDD8 NEK2 NELFE NEURL1 NGDN NHEJ1 NHP2 NICOL1 NIP7 NKD2 NMB NME1 NME1-NME2 NME2 NOC2L NOC4L NOL11 NOL6 NOP14 NOP16 NOP2 NOP56 NOP58 NOSIP NPM3 NR2C2AP NRROS NSDHL NSFL1C NSUN5 NTMT1 NUBP1 NUBPL NUCLEOLIN NUDC NUDT15 NUDT8 NUF2 NUFIP1 NUP205 NUP35 NUP93 NUTF2 ODC1 OGFOD3 OTUB1 PA2G4 PAFAH1B3 PAK1IP1 PAK4 PARPBP PBK PCBD1 PCBP1 PCDHGC3 PCP4 PDCD1 PDCD11 PDCD2L PDCD5 PDCL3 PDHB PDRG1 PDSS1 PEMT PEPD PES1 PET100 PET117 PFAS PFDN6 PFKM PFN1 PGAM5 PHB1 PIF1 PIGW PIK3AP1 PIM1 PIM3 PIN1 PIN4 PINX1 PISD PITPNC1 PITPNM2 PITX1 PKM PLD6 PLK1 PLK2 PMF1 PNO1 PNP PNPT1 PODXL2 POLE4 POLR1C POLR1G POLR2C POLR2F POLR2I POLR2K POLR2L POLR3G POLR3H POLR3K POP7 PPAN PPAN-P2RY11 PPIF PPIH PPIL1 PPP1R14B PPP2R1A PPP2R1B PPRC1 PQBP1 PRDX1 PRELID1 PRKAR1B PRMT1 PRMT5 PRMT6 PRPF31 PRR33 PSMA3 PSMA7 PSMB1 PSMB2 PSMB3 PSMB5 PSMB6 PSMC1 PSMC3 PSMC4 PSMC5 PSMD1 PSMD11 PSMD13 PSMD14 PSMD2 PSMD3 PSMD4 PSMD8 PSME2 PSPC1 PSRC1 PTBP2 PTGER4 PTGES2 PTMA PTMS PTPA PTPN7 PTRH1 PTRHD1 PTS PTTG1 PUF60 PUM3 PUS1 PVALB PWP1 PWP2 PYCR3 PYGL QDPR RAB36 RAB5IF RABEP2 RABEPK RACGAP1 RAN RANBP1 RANGAP1 RANGRF RASD1 RASSF2 RASSF4 RBM19 RBM28 RBM3 RBX1 RCC1L RELT REPIN1 RGCC RGL1 RGS1 RGS2 RHOB RIOK1 RND1 RND3 RNF126 RNF25 RNF26 RNH1 ROMO1 RPL22L1 RPL26L1 RPL27 RPP21 RPP40 RPS29 RPS6KA4 RPUSD1 RPUSD4 RRP1 RRP12 RRP15 RRP7A RRP9 RRS1 RTCB RTEL1 RTN4IP1 RUMY1 RUMY2 RUMY3 RUMY4 RUSC2 RUVBL1 RUVBL2 S100A11 SACK1D SAMD11 SAP30 SAPCD2 SARS2 SART1 SASH3 SCARB1 SCFD2 SCNN1G SCO2 SDC1 SDC2 SDHB SECTM1 SELENOW SEM1 SEMA6D SERHL2 SERTAD1 SETMAR SF3B3 SF3B4 SGF29 SGK1 SGO2 SH3BP5 SH3TC1 SHISA3 SHLD3 SHPK SIK1 SLC12A7 SLC19A1 SLC25A13 SLC25A33 SLC25A39 SLC25A5 SLC27A4 SLC38A5 SLC39A4 SLC43A2 SLC4A11 SLC5A6 SLC6A6 SLIRP SLX9 SMARCB1 SMTN SMYD2 SMYD5 SNAPC5 SNCAIP SNRNP25 SNRNP35 SNRPA SNRPB SNRPB2 SNRPC SNRPD1 SNRPD2 SNRPE SNRPF SNRPG SOD1 SPAG5 SPAG7 SPATA13 SPC25 SPOUT1 SPR SQLE SRM SRRT SRSF2 SRSF3 SRSF7 SSBP1 SSNA1 ST6GALNAC4 STAP2 STEAP3 STIP1 STK11IP STON2 SUMO3 SURF2 SVBP SWSAP1 SYCP3 SYNPO2L TAF6L TAGLN2 TANGO6 TBCB TBL3 TCOF1 TCP1 TEN1 TEX14 TFB2M TFRC THOC6 THOP1 TIMM10 TIMM13 TIMM22 TIMM23 TIMM50 TIMM8B TKT TLNRD1 TMC5 TMED1 TMEM102 TMEM126A TMEM132E TMEM160 TMEM200A TMEM201 TMEM255B TMPRSS2 TMSB10 TNFRSF13B TNFRSF1A TNFRSF1B TNFRSF8 TOE1 TOMM22 TOMM5 TOMM6 TPI1 TPST1 TPST2 TPX2 TRAF4 TRAP1 TRAPPC2L TRIM28 TRIP13 TRMT1 TRMT10C TRMT61A TRMU TROAP TRPV3 TRUB2 TSLIG3B TSPAN18 TSR1 TSR3 TTC27 TTC5 TTK TTLL12 TUBA1B TUBA1C TUBA4A TUBB TUBB2A TUBB4B TUFM TUSC2 TWNK TXN TXNDC17 TYRO3 U2AF2 UBAP2L UBE2C UBE2J2 UBE2S UBIAD1 UBL5 UQCC4 UQCC5 UQCR10 UQCR11 UQCRC1 UQCRFS1 USE1 USP5 UTP11 UTP14A UTP15 UTP20 UTP4 VARS1 VDAC3 VIL1 WARS2 WDR4 WDR46 WDR62 WDR74 WDR77 WNK2 WNT5A WNT5B XXYLT1 YARS2 YBX1 YJU2 YRDC ZC3HC1 ZNF165 ZNF296 ZNF35 ZNF414 ZNF511 ZNF511-PRAP1 ZNF593 ZNF628 ZNF653 ZNF784 ZNHIT2 ZNRD2 ZPR1 ZSCAN5A

Column: 41467_2023_37013_MOESM5_ESM.xlsx-down-Gene_id
Caption: Because HP**1**  Supplementary Data 1
Genes (910): AARS1 AASS ABAT ABCA1 ABCA10 ABCA2 ABCA3 ABCA5 ABCA9 ABCD1 ABCD2 ABCG1 ACAD11 ACVR1C ADA2 ADAM28 ADAM29 ADAMTS13 ADAP2 ADCY5 ADCY6 ADGRA2 ADGRE5 ADM2 AGBL3 AIFM3 AIG1 AIM2 AKAP3 AKAP6 ALDH1L2 ALDH2 ALDH6A1 ALDH8A1 ALOX5 ALOX5AP ALPK1 ALS2CL AMOT AMT ANK2 ANKK1 ANKMY2 ANKRD24 ANKRD42 ANKRD6 ANO5 AOC3 APAF1 APBB2 APC2 APLF APOBEC3H APOLD1 ARG2 ARHGAP12 ARHGAP28 ARHGAP5 ARHGAP9 ARHGEF10L ARHGEF37 ARHGEF40 ARHGEF9 ARID4A ARMC2 ARMH1 ASIC3 ASNS ASPHD2 ASS1 ATF2 ATF3 ATM ATP13A4 ATP6V1E2 ATP6V1G2 ATP8A2 AVIL AZGP1 B3GALT9 BACE1 BACH2 BANK1 BBS10 BBS12 BCAS1 BCAS4 BCAT1 BCL2 BCLAF3 BEAN1 BEND6 BEST1 BEX2 BICDL2 BMPR2 BNIPL BRD3 BRICD5 BRME1 BTC C13orf46 C17orf113 C1QTNF6 C1RL C2 C20orf204 C21orf91 C2orf15 C2orf81 C2orf92 C3orf18 C5 C5orf63 C9orf72 CACNB2 CALCB CALCOCO1 CALCRL CALHM3 CAPS CARF CARS1 CASTOR1 CBLB CBS CBX5 CBX7 CBY1 CCDC146 CCDC148 CCDC15 CCDC191 CCDC39 CCDC7 CCDC82 CCL5 CCPG1 CCR2 CCR3 CD200 CD226 CD302 CD38 CDC14A CDC14B CDH26 CDH9 CDKL5 CEACAM1 CEACAM21 CEBPB CEP126 CEP170 CEP68 CFAP44 CFAP54 CFAP70 CFLAR CHAC1 CHD9 CHODL CLCA4 CLCN4 CLDN12 CLEC2D CLEC7A CLEC9A CLGN CLHC1 CLIC5 CMKLR1 CNTN1 COL14A1 COL24A1 COL4A3 COLGALT2 COPZ2 COXFA4L2 CPED1 CPNE5 CPS1 CREB3L2 CREB3L4 CREBRF CRELD1 CRYBG1 CTBS CTH CTNNA2 CTSK CTSZ CTTN CUBN CYP2C19 CYP2C9 CYP2R1 CYP4V2 CYRIA DBN1 DDHD1 DDHD2 DENND11 DENND5A DENND5B DGCR6 DHFR2 DHTKD1 DIP2C DISP1 DIXDC1 DLC1 DLG3 DMGDH DMXL2 DNAH6 DNAJB9 DNASE2 DNHD1 DPY19L2 DRP2 DUSP22 DUX4 DYNC2H1 DYRK3 EBF4 EDEM3 EFEMP1 EFHC1 EHD3 EIF4E3 ELAPOR2 ELMOD1 EML5 EML6 ENG ENPP5 ENTPD5 EPB41L4A EPS8 ERICH2 ERN1 ERO1B ERV3-1 ESRP1 ESRRG ETFBKMT ETV1 ETV4 ETV5 EVI5L EXD3 EXOC3L4 EXTL2 EYS F2R F8 FAAH2 FADS3 FAM114A1 FAM131A FAM167A FAM171B FAM184A FAM194C FAM228B FAM246C FAM53A FAN1 FBXL13 FBXO2 FBXO43 FBXO48 FCRL5 FCRLA FGFR1 FGL2 FHAD1 FHDC1 FICD FILIP1 FKBP10 FKBP14 FMNL3 FNDC3A FNIP2 FOXO1 FRAS1 FREM2 FRK FRMD4A FRMPD4 FRY FSD2 FSIP2 FST FUT1 FUT3 FYN FZD4 FZD7 GAA GAB1 GAB2 GABPB2 GABRR2 GALNT3 GARIN1A GAS7 GATAD1 GCC2 GCSAM GDF15 GFPT1 GIMAP8 GIPR GLB1L3 GLI1 GLIS1 GLRA3 GLT8D2 GMPR GNAO1 GNG7 GNS GOLGA6L9 GOLGA8B GOLGA8S GOLPH3L GP1BA GPM6B GPNMB GPR155 GPR174 GPT2 GRAMD1C GSDMB GSTO2 GTPBP2 GVQW3 H6PD HBP1 HCN3 HEMK1 HES7 HEY1 HEY2 HGSNAT HHAT HID1 HIP1 HIVEP2 HLCS HMCN1 HMCN2 HNF4G HOMER2 HRG HS3ST4 HSD17B14 HSPA13 HTR2C HTR7 HVCN1 IDH1 IFIT1 IFRD1 IFT140 IFT70B IFT80 IGIP IL26 INHBC INHBE INKA2 INPP4A INPP5F IPMK IRF6 ITGA10 ITGA2 ITGA7 ITGAV ITGB2 ITIH4 ITPR1 JAG2 JDP2 JMY KCNA2 KCNAB1 KCND1 KCNMA1 KCNMB3 KCNMB4 KCNN3 KCNN4 KCTD1 KCTD11 KCTD16 KCTD7 KDM5B KHDRBS2 KIAA0319L KIAA0408 KIAA0513 KIAA1217 KIAA1614 KIZ KLF9 KLHDC9 KLHL24 KLHL29 KLHL32 KLHL6 KLKB1 KLRF1 KRABD2 KRCC1 L3HYPDH LAMA3 LAMP3 LCA5 LCA5L LEAP2 LEPR LETM2 LHX4 LIPH LMBR1L LMBRD2 LMLN LMNTD2 LOC102724560 LOC389831 LOC400499 LOC728392 LOXL4 LRATD2 LRP1 LRP2 LRRC4C LRRC66 LRRN2 LTB4R LTF LYST MACROD2 MAP1B MAP1LC3B2 MAP2 MBD5 MBD6 MBNL2 MCTP1 MCTP2 MDK MEI1 MFAP3L MGAM MGAT4A MIA2 MIB2 MICALL2 MINDY1 MINDY2 MKX MLLT11 MMP16 MOCS1 MORN4 MOSPD2 MOXD1 MR1 MSANTD2 MSR1 MST1 MST1R MTMR11 MUC20 MYBL1 MYBPC2 MYH15 MYH3 MYLIP MYLK MYO15A MYO15B MYO1A MYO1F N4BP2 NATD1 NBEA NBEAL1 NCAM1 NCKAP1 NEB NEBL NETO2 NEURL1B NFATC4 NFE2L1 NHLRC2 NHLRC3 NIBAN1 NIPSNAP3B NKIRAS1 NLRP6 NOL4L NPHP3 NPIPB6 NPL NPNT NR4A1 NRXN1 NSG2 NT5E NUDT12 NUDT17 NUDT6 NUTM2B NXPH4 OAS1 OAS3 ODAD2 ODAD4 OGT OLAH OPLAH OSBPL6 P4HA1 PABPC1L PAG1 PAIP2B PAK5 PAM PAN2 PAPSS2 PAQR8 PARP8 PATL2 PCBP3 PCDH12 PCDH20 PCGF2 PCK2 PCLO PCMTD1 PDE2A PDE4DIP PDE8B PDGFRB PDZRN4 PEAK1 PEX6 PFN2 PGM3 PHGDH PHLDB2 PIERCE2 PIGV PIGZ PIK3C2A PIP5KL1 PITPNM1 PKD2 PKHD1L1 PLA2G6 PLAC1 PLAC8 PLAC8L1 PLAG1 PLB1 PLCB4 PLEKHA8 PLEKHG4 PLEKHG7 PLPP5 PLXDC1 PLXDC2 PMAIP1 PMEPA1 PNPLA8 POLI POLN POPDC2 POU2AF3 POU6F1 PPARA PPL PPM1M PPOX PPP1R13L PPP1R26 PPP1R3D PPP1R3E PPP1R3F PPP2R2B PRICKLE1 PRICKLE2 PRIMPOL PRKCB PROM1 PROX1 PRPH PRR18 PRRT2 PRSS1 PSAT1 PSPH PTCH2 PTK2 PTPDC1 PURA PXDNL PYROXD2 QNG1 RAB23 RAB26 RAB27B RAB33A RAB37 RAB39B RABL2A RADX RAG1 RAPGEF2 RASAL2 RBKS RBMS2 RCAN2 RCBTB2 RDM1 REELD1 RFX3 RGS17 RGS3 RGS5 RHBDF1 RHOBTB3 RIBC2 RNF144A RNF157 RNF170 RNF32 RPS6KA2 RPS6KA6 RRAGD RSKR RSPH1 RSPH3 RSPO4 RTN2 RTN3 RUFY4 RWDD2A RWDD2B SAMD4A SATB1 SATB2 SCAI SCAND3 SCART1 SCIN SCN2A SCN3A SCN3B SCN4A SCYL3 SDC3 SEC31B SEL1L SEMA3B SEMA5A SERPINH1 SERPINI1 SESN2 SFXN3 SGK2 SGTB SH3BGRL2 SH3YL1 SHC4 SHISA2 SHROOM4 SIGLEC16 SIPA1L2 SIX1 SIX4 SLC13A3 SLC13A4 SLC14A1 SLC14A2 SLC15A2 SLC16A13 SLC16A14 SLC16A7 SLC23A1 SLC23A3 SLC25A29 SLC27A3 SLC2A10 SLC30A4 SLC33A1 SLC35A5 SLC35F1 SLC35F5 SLC37A1 SLC38A2 SLC43A1 SLC44A2 SLC4A5 SLC67A1 SLC6A9 SLC7A11 SLC8A1 SLCO4C1 SLFN5 SLIT2 SLIT3 SMAD3 SMARCD3 SMC1B SMIM14 SMYD4 SNED1 SNTB1 SNX9 SOCS7 SOS1 SOS2 SPATA31H1 SPEF2 SPNS3 SPOCD1 SPRN SPRY4 SPTBN4 SRCIN1 SRGAP3 STC2 STEAP1 STEAP2 STOM STPG3 STRC STS SULT1E1 SV2B SV2C SYCP2 SYT1 SYT11 SYTL1 TAS2R3 TBC1D16 TBC1D3G TBC1D8B TBCK TBX6 TCEA1 TCEANC2 TCP11L1 TCP11L2 TCTN1 TECPR2 TEKTIP1 TENM4 TEP1 TES TEX19 TGFBR2 THAP10 THAP2 THBS3 THEMIS2 THNSL2 TIFA TIGD4 TLCD3B TLCD4 TLCD5 TLN2 TLR6 TLR7 TMC4 TMEM116 TMEM154 TMEM169 TMEM170B TMEM229A TMEM263 TMEM267 TMEM79 TMF1 TMOD2 TMPRSS3 TNC TNFAIP8 TNFRSF10B TNFSF10 TNFSF15 TP53INP1 TPTE2 TRAF1 TRANK1 TRAPPC6B TRIB3 TRIM16 TRIM46 TRIM66 TRIM73 TRMT9B TRPM8 TRPV1 TSC22D3 TSHZ2 TSLP TSPAN12 TTBK2 TTC21A TTC28 TTC33 TTC39B TTLL1 TTLL7 TUBE1 TUG1 TXLNB UBN2 UGDH UGT3A2 UGT8 ULBP1 USP40 UVSSA VAV3 VLDLR VSIG1 VSIG10 VWA5A WARS1 WBP2NL WDR17 WDR27 WDR31 WDR5B WDR64 WIPI1 WNT8B WWC2 XK XNDC1N XRN1 YES1 YPEL1 YPEL2 YPEL4 ZBED3 ZBED8 ZBTB20 ZBTB25 ZBTB26 ZBTB34 ZBTB37 ZBTB41 ZC3H6 ZCCHC24 ZDBF2 ZDHHC11 ZDHHC11B ZFC3H1 ZFP14 ZFP62 ZFP90 ZFYVE16 ZMAT1 ZNF181 ZNF214 ZNF248 ZNF285 ZNF385B ZNF397 ZNF417 ZNF425 ZNF439 ZNF449 ZNF493 ZNF506 ZNF514 ZNF516 ZNF546 ZNF548 ZNF585B ZNF594 ZNF599 ZNF605 ZNF608 ZNF620 ZNF623 ZNF674 ZNF681 ZNF711 ZNF75D ZNF763 ZNF83 ZNF841 ZNF862 ZNF91 ZSCAN30

Column: 41467_2023_37013_MOESM5_ESM.xlsx-down-Gene_name
Caption: Because HP**1**  Supplementary Data 1
Genes (904): AARS1 AASS ABAT ABCA1 ABCA10 ABCA2 ABCA3 ABCA5 ABCA9 ABCD1 ABCD2 ABCG1 ACAD11 ACVR1C ADA2 ADAM28 ADAM29 ADAMTS13 ADAP2 ADCY5 ADCY6 ADGRA2 ADGRE5 ADM2 AGBL3 AIFM3 AIG1 AIM2 AKAP3 AKAP6 ALDH1L2 ALDH2 ALDH6A1 ALDH8A1 ALOX5 ALOX5AP ALPK1 ALS2CL AMOT AMT ANK2 ANKK1 ANKMY2 ANKRD24 ANKRD42 ANKRD6 ANO5 AOC3 APAF1 APBB2 APC2 APLF APOBEC3H APOLD1 ARG2 ARHGAP12 ARHGAP28 ARHGAP5 ARHGAP9 ARHGEF10L ARHGEF37 ARHGEF40 ARHGEF9 ARID4A ARMC2 ARMH1 ASIC3 ASNS ASPHD2 ASS1 ATF2 ATF3 ATM ATP13A4 ATP6V1E2 ATP6V1G2 ATP8A2 ATXN7 AVIL AZGP1 B3GALT9 BACE1 BACH2 BANK1 BBS10 BBS12 BCAS1 BCAS4 BCAT1 BCL2 BCLAF3 BEAN1 BEND6 BEST1 BEX2 BICDL2 BMPR2 BNIPL BRD3 BRICD5 BRME1 BTC C13orf46 C17orf113 C1QTNF6 C1RL C2 C20orf204 C21orf91 C2orf15 C2orf81 C2orf92 C3orf18 C5 C5orf63 C9orf72 CACNB2 CALCB CALCOCO1 CALCRL CALHM3 CAPS CARF CARS1 CASTOR1 CBLB CBS CBX5 CBX7 CBY1 CCDC146 CCDC148 CCDC15 CCDC191 CCDC39 CCDC7 CCDC82 CCL5 CCPG1 CCR2 CCR3 CD200 CD226 CD302 CD38 CDC14A CDC14B CDH26 CDH9 CDKL5 CEACAM1 CEACAM21 CEBPB CEP126 CEP170 CEP68 CFAP44 CFAP54 CFAP70 CFLAR CHAC1 CHD9 CHODL CLCA4 CLCN4 CLDN12 CLEC2D CLEC7A CLEC9A CLGN CLHC1 CLIC5 CMKLR1 CNTN1 COL14A1 COL24A1 COL4A3 COLGALT2 COPZ2 COXFA4L2 CPED1 CPNE5 CPS1 CREB3L2 CREB3L4 CREBRF CRELD1 CRYBG1 CTBS CTH CTNNA2 CTSK CTSZ CTTN CUBN CYP2C19 CYP2C9 CYP2R1 CYP4V2 CYRIA DBN1 DDHD1 DDHD2 DENND11 DENND5A DENND5B DHFR2 DHTKD1 DIP2C DISP1 DIXDC1 DLC1 DLG3 DMGDH DMXL2 DNAH6 DNAJB9 DNASE2 DNHD1 DPY19L2 DRP2 DUSP22 DUX4 DYNC2H1 DYRK3 EBF4 EDEM3 EFEMP1 EFHC1 EHD3 EIF4E3 ELAPOR2 ELMOD1 EML6 ENG ENPP5 ENTPD5 EPB41L4A EPS8 ERICH2 ERN1 ERO1B ERV3-1 ESRP1 ESRRG ETFBKMT ETV1 ETV4 ETV5 EVI5L EXD3 EXOC3L4 EXTL2 EYS F2R F8 FAAH2 FADS3 FAM114A1 FAM131A FAM167A FAM171B FAM184A FAM194C FAM228B FAM53A FAN1 FBXL13 FBXO2 FBXO43 FBXO48 FCRL5 FCRLA FGFR1 FGL2 FHAD1 FHDC1 FICD FILIP1 FKBP10 FKBP14 FMNL3 FNDC3A FNIP2 FOXO1 FRAS1 FREM2 FRK FRMD4A FRMPD4 FRY FSD2 FSIP2 FST FUT1 FUT3 FYN FZD4 FZD7 GAA GAB1 GAB2 GABPB2 GABRR2 GALNT3 GARIN1A GAS7 GATAD1 GCC2 GCSAM GDF15 GFPT1 GIMAP8 GIPR GLB1L3 GLI1 GLIS1 GLRA3 GLT8D2 GMPR GNAO1 GNG7 GNS GOLGA6L9 GOLGA8B GOLGA8S GOLPH3L GP1BA GPM6B GPNMB GPR155 GPR174 GPT2 GRAMD1C GSDMB GSTO2 GTPBP2 GVQW3 H6PD HBP1 HCN3 HEMK1 HES7 HEY1 HEY2 HGSNAT HHAT HID1 HIP1 HIVEP2 HLCS HMCN1 HMCN2 HNF4G HOMER2 HRG HS3ST4 HSD17B14 HSPA13 HTR2C HTR7 HVCN1 IDH1 IFIT1 IFRD1 IFT140 IFT80 IGIP IL26 INHBC INHBE INKA2 INPP4A INPP5F IPMK IRF6 ITGA10 ITGA2 ITGA7 ITGAV ITGB2 ITIH4 ITPR1 JAG2 JDP2 JMY KCNA2 KCNAB1 KCND1 KCNMA1 KCNMB3 KCNMB4 KCNN3 KCNN4 KCTD1 KCTD11 KCTD16 KCTD7 KDM5B KHDRBS2 KIAA0319L KIAA0408 KIAA0513 KIAA1217 KIAA1614 KIZ KLF9 KLHDC9 KLHL24 KLHL29 KLHL32 KLHL6 KLKB1 KLRF1 KRABD2 KRCC1 L3HYPDH LAMA3 LAMP3 LCA5 LCA5L LEAP2 LEPR LETM2 LHX4 LIPH LMBR1L LMBRD2 LMLN LMNTD2 LOXL4 LRATD2 LRP1 LRP2 LRRC4C LRRC66 LRRN2 LTB4R LTF LYST MACROD2 MAP1B MAP1LC3B2 MAP2 MBD5 MBD6 MBNL2 MCTP1 MCTP2 MDK MEI1 MFAP3L MGAM MGAT4A MIA2 MIB2 MICALL2 MINDY1 MINDY2 MKX MLLT11 MMP16 MOCS1 MORN4 MOSPD2 MOXD1 MR1 MSANTD2 MSR1 MST1 MST1R MTMR11 MUC20 MYBL1 MYBPC2 MYH15 MYH3 MYLIP MYLK MYO15A MYO15B MYO1A MYO1F N4BP2 NATD1 NBEA NBEAL1 NCAM1 NCKAP1 NCOR2 NEB NEBL NETO2 NEURL1B NFATC4 NFE2L1 NHLRC2 NHLRC3 NIBAN1 NIPSNAP3B NKIRAS1 NLRP6 NOL4L NPHP3 NPIPB6 NPL NPNT NR4A1 NRXN1 NSG2 NT5E NUDT12 NUDT17 NUDT6 NUTM2B NXPH4 OAS1 OAS3 ODAD2 ODAD4 OGT OLAH OPLAH OSBPL6 P4HA1 PABPC1L PAG1 PAIP2B PAK5 PAM PAN2 PAPSS2 PAQR8 PARP8 PATL2 PCBP3 PCDH12 PCDH20 PCGF2 PCK2 PCLO PCMTD1 PDE2A PDE4DIP PDE8B PDGFRB PDZRN4 PEAK1 PEX6 PFN2 PGM3 PHGDH PHLDB2 PIERCE2 PIGV PIGZ PIK3C2A PIP5KL1 PITPNM1 PKD2 PKHD1L1 PLA2G6 PLAC1 PLAC8 PLAC8L1 PLAG1 PLB1 PLCB4 PLEKHA8 PLEKHG4 PLEKHG7 PLPP5 PLXDC1 PLXDC2 PMAIP1 PMEPA1 PNPLA8 POLI POLN POPDC2 POU2AF3 PPARA PPL PPM1M PPOX PPP1R13L PPP1R26 PPP1R3D PPP1R3E PPP1R3F PPP2R2B PRICKLE1 PRICKLE2 PRIMPOL PRKCB PROM1 PROX1 PRPH PRR18 PRRT2 PRSS1 PSAT1 PSPH PTCH2 PTK2 PTPDC1 PURA PXDNL PYROXD2 QNG1 RAB23 RAB26 RAB27B RAB33A RAB37 RAB39B RABL2A RADX RAG1 RAPGEF2 RASAL2 RBKS RBMS2 RCAN2 RCBTB2 RDM1 REELD1 RFX3 RGS17 RGS3 RGS5 RHBDF1 RHOBTB3 RIBC2 RNF144A RNF157 RNF170 RNF32 RPS6KA2 RPS6KA6 RRAGD RSKR RSPH1 RSPH3 RSPO4 RTN2 RTN3 RUFY4 RWDD2A RWDD2B SAMD4A SATB1 SATB2 SCAI SCAND3 SCART1 SCIN SCN2A SCN3A SCN3B SCN4A SCYL3 SDC3 SEC31B SEL1L SEMA3B SEMA5A SERPINH1 SERPINI1 SESN2 SFXN3 SGK2 SGTB SH3BGRL2 SH3YL1 SHC4 SHISA2 SHROOM4 SIGLEC16 SIPA1L2 SIX1 SIX4 SLC13A3 SLC13A4 SLC14A1 SLC14A2 SLC15A2 SLC16A13 SLC16A14 SLC16A7 SLC23A1 SLC23A3 SLC25A29 SLC27A3 SLC2A10 SLC30A4 SLC33A1 SLC35A5 SLC35F1 SLC35F5 SLC37A1 SLC38A2 SLC43A1 SLC44A2 SLC4A5 SLC67A1 SLC6A9 SLC7A11 SLC8A1 SLCO4C1 SLFN5 SLIT2 SLIT3 SMAD3 SMARCD3 SMC1B SMIM14 SMYD4 SNED1 SNTB1 SNX9 SOCS7 SOS1 SOS2 SPATA31H1 SPEF2 SPNS3 SPOCD1 SPRN SPRY4 SPTBN4 SRCIN1 SRGAP3 STC2 STEAP1 STEAP2 STOM STPG3 STRC STS SULT1E1 SV2B SV2C SYCP2 SYT1 SYT11 SYTL1 TAS2R3 TBC1D16 TBC1D3G TBC1D8B TBCK TBX6 TCEA1 TCEANC2 TCP11L1 TCP11L2 TCTN1 TECPR2 TEKTIP1 TENM4 TEP1 TES TEX19 TGFBR2 THAP10 THAP2 THBS3 THEMIS2 THNSL2 TIFA TIGD4 TLCD3B TLCD4 TLCD5 TLN2 TLR6 TLR7 TMC4 TMC6 TMEM116 TMEM154 TMEM169 TMEM170B TMEM229A TMEM263 TMEM267 TMEM79 TMF1 TMOD2 TMPRSS3 TNC TNFAIP8 TNFRSF10B TNFSF10 TNFSF15 TP53INP1 TPTE2 TRAF1 TRANK1 TRAPPC6B TRIB3 TRIM16 TRIM46 TRIM66 TRIM73 TRMT9B TRPM8 TRPV1 TSC22D3 TSHZ2 TSLP TSPAN12 TTBK2 TTC21A TTC28 TTC33 TTC39B TTLL1 TTLL7 TUBE1 TUG1 TXLNB UBN2 UGDH UGT3A2 UGT8 ULBP1 USP40 UVSSA VAV3 VLDLR VSIG1 VSIG10 VWA5A WARS1 WBP2NL WDR17 WDR27 WDR31 WDR5B WDR64 WIPI1 WNT8B WWC2 XK XRN1 YES1 YPEL1 YPEL2 YPEL4 ZBED3 ZBED8 ZBTB20 ZBTB25 ZBTB26 ZBTB34 ZBTB37 ZBTB41 ZC3H6 ZCCHC24 ZDBF2 ZDHHC11 ZDHHC11B ZFC3H1 ZFP14 ZFP62 ZFP90 ZFYVE16 ZMAT1 ZNF117 ZNF181 ZNF214 ZNF248 ZNF285 ZNF385B ZNF397 ZNF417 ZNF425 ZNF439 ZNF449 ZNF493 ZNF506 ZNF514 ZNF516 ZNF546 ZNF548 ZNF585B ZNF594 ZNF599 ZNF605 ZNF608 ZNF620 ZNF623 ZNF674 ZNF681 ZNF711 ZNF75D ZNF763 ZNF83 ZNF841 ZNF862 ZNF91 ZSCAN30
